Paper: PMC6878906
Gene lists read by software from the paper's tables and supplementary files (Rummagene). Names were converted to human gene symbols, whatever the organism studied; row order is not kept.

Column: fimmu-10-02692.nxml--Antigen
Caption: against surface antigens diluted accordingly in 50 μl FACS buffer for 20 min (see **Table 1**)  Antibodies used in this studyCCR5CD16CD56CD49aCD38CD69CD45CD49eNKG2CStreptavidinCD103NKG2APerforinGranzyme BEomesKi-67CD57Tim-3CD14CD19CD123LIVE/DEAD Dead Cell StainCD8CD161CX3CR1CXCR6CD3NKp46PLZFT-betCD4KIR2DL2, KIR2DL3, KIR2DS2KIR2DL1, KIR2DS1CD127Brilliant Stain Buffer Plus
Genes (23): CCR5, KLRB1, HAVCR2, KLRC1, CD4, ITGA5, CXCR6, CD69, B3GAT1, ITGAE, IL7R, KLRC2, TBX21, CX3CR1, CD8A, CD38, CD19, ITGA1, CD14, PTPRC, NCAM1, ZBTB16, IL3RA
